Paper: PMC6850418
Source: Rummagene, which extracts columns of genes from supplementary tables. Genes are given as human symbols even where the study used another organism, and not in the table's order.

Column: TPJ-98-639-s016.xlsx-sheet1-Unnamed_4
Caption: (O. glaberrima) (Table S5); some mJing‐specific and/or unique insertions were verified by PCR (Figure **S7**)  Table S7. Detailed information on 297 mJing elements identified through targeted high‐throughput sequencing  Click here for additional data file
Genes (23): SFXN1, TSHZ1, CGA, GLYAT, GUCY2C, GLS, GGCT, FLVCR2, DOCK11, ITGA2B, GAA, ATM, UGT8, SERPINA1, AGT, TGM2, TAT, TBX1, QPCT, GGT1, CAT, PCYT1A, AGA

Column: TPJ-98-639-s013.xlsx-Sheet1-Unnamed_4
Caption: TIR sequences were similar to those of japonica var. Nipponbare (Figure S5 and Table **S4**)  Table S4. Detailed information on 79 mJing‐like elements in the indica rice variety 93‐11 genome (ASM465v1)  Click here for additional data file
Genes (10): GCG, CGA, ATM, GAA, AGA, TBX1, TAT, GLYAT, TSHZ1, PCYT1A

Column: TPJ-98-639-s011.xlsx-Sheet_1-Unnamed_5
Caption: sequences, which are randomly distributed on the 12 rice chromosomes (Figure 3a and Table **S2**)  Table S2. Detailed information on 72 mJing‐like elements in the japonica rice variety Nipponbare genome (Os‐Nipponbare‐Reference‐IRGSP‐1.0, MSU7)  Click here for additional data file
Genes (9): TAT, TSHZ1, PCYT1A, TBX1, GCA, AGA, GAA, CGA, ATM
